Paper: PMC10148062
Gene lists read by software from the paper's tables and supplementary files (Rummagene). Names were converted to human gene symbols, whatever the organism studied; row order is not kept.

Column: JCMM-27-1227.nxml--Gene
Caption: The 10 most differentially expressed proteins are shown in Table **2**  The most differentially expressed proteins when comparing the proteome of endothelial cells exposed to sera from steroid‐refractory aGVHD (SR‐aGVHD) vs. the proteome of cells exposed to sera from steroid‐sensitive aGVHD (SS‐aGVHD) patients. Proteins are listed by their fold change (FC), independently of their tendency (regulation: SR‐aGVHD/SS‐aGVHD). Proteins selected for validation studies appear in greyAPODRICTORCETN2THG1LRFKNDUFS8COX6B1ARFGEF1PARP4EIF2AK2
Genes (10): APOD, ARFGEF1, CETN2, COX6B1, EIF2AK2, NDUFS8, PARP4, RFK, RICTOR, THG1L
